Paper: PMC3250379
Source: Rummagene, which extracts columns of genes from supplementary tables. Genes are given as human symbols even where the study used another organism, and not in the table's order.

Column: mv-v17-3548.nxml--Locus
Caption: with fluorescent dye-labeled primers flanking microsatellite repeat markers linked to all known USH1 loci (**Table 1**)  Microsatellite repeat markers linked to all known USH1 lociUSH1BUSH1CUSH1DUSH1EUSH1FUSH1GUSH1H
Genes (5): USH1G, USH1C, MYO7A, CDH23, PCDH15
